Paper: PMC12712510
Source: Rummagene, which extracts columns of genes from supplementary tables. Genes are given as human symbols even where the study used another organism, and not in the table's order.

Column: main.nxml-Table_1-Unnamed_1; main.nxml-Table_2-Unnamed_1
Genes (6): ACTN4, CD2AP, DAG1, INF2, NPHS1, NPHS2
